Paper: PMC5912156
Gene lists read by software from the paper's tables and supplementary files (Rummagene). Names were converted to human gene symbols, whatever the organism studied; row order is not kept.

Column: v1.xml-Table_4-Unnamed_3
Genes (5): SLC25A13, GALNT3, STARD3NL, ZBTB40, WNT4
